Paper: PMC6431437
Gene lists read by software from the paper's tables and supplementary files (Rummagene). Names were converted to human gene symbols, whatever the organism studied; row order is not kept.

Column: 3746326.f1.xlsx-Sheet1-Supplementary_table_1_The_significantly_changed_genes_involved_in_signal_transduction
Caption: Supplementary Table 1: the disturbed genes involved in signal transduction. Supplementary Table 2: the disturbed genes involved in nucleus and mitochondrion. Supplementary Table 3: the disturbed genes involved in DNA binding, protein binding, kinase, and protein kinase activity  Click here for additional data file
Genes (211): ETNK1, CD36, AKR1B10, SRP54, SPG11, SYNE2, ARHGAP35, RHBDL2, RHOBTB1, STOX1, AASS, RHOBTB3, PLXNC1, SKAP2, SQSTM1, RASSF4, PEX1, CMAS, GLS, HELLS, MINK1, RTCA, SETD4, FOXP4, GPAM, SH3RF2, G2E3, JAG1, SOS1, RABL6, VAMP2, BUB1, EID3, PKP4, PPIP5K2, VPS41, TRA2A, CBR1, LRRIQ3, BHLHE40, DIDO1, FST, A1CF, HSPA4L, DLGAP5, FBXO4, DMXL1, DNAAF4, ABAT, NYNRIN, SNX5, IPO8, SMARCA4, GDF15, KLF3, DCBLD2, GART, FLRT2, DIMT1, BMAL2, ATRX, PPP2R1B, ANKRA2, PCF11, INPP5D, BNIP3L, SOCS7, ZBTB20, SLC6A4, RIGI, WDR19, NF1, FOS, TNS1, NEMF, HNRNPD, IGFBP1, NTN4, MTSS2, PRKAR1A, PLAUR, SLC2A4RG, MYO1D, NR2F2, DHRS2, TDRD7, EPPK1, KLF5, KLHDC2, PDZK1, ARHGAP26, THRB, ITPR2, RAD50, VDR, RNF24, MAP3K13, KNG1, ZFX, SESN2, PEX3, SERPINE1, BICD1, JUN, PDK1, CMIP, HSPG2, LMTK3, PFKFB3, PDCD6, LACTB, ARHGDIA, SORBS2, THOC2, WDHD1, AP2A1, CNOT3, ATP6V0A1, BAZ2B, ZNF326, CAVIN1, PARD3, SLC25A51, VIRMA, IGF2BP2, IFT38, ZNF280D, LRBA, RIOK3, TINAG, GIPC2, KMT5B, CHDH, HIP1, SMC4, CALR, MAFF, RGS3, RCOR3, RBM24, IFT88, KLF4, ATR, F2RL1, ACTA1, ZFYVE16, CXCL8, ARID1A, NCF2, MAZ, GPRC5A, ETFDH, SAXO6, RBL1, PHTF1, VRK1, IFNAR1, TXNRD1, DONSON, PDE11A, ADM, CORO2A, XRN1, F2RL2, HMOX1, MED13, ZKSCAN1, USP9X, ANAPC7, PALLD, SARDH, SSBP3, ALB, MAP3K8, INSIG2, FGFR3, ETNPPL, KRIT1, DMAC2L, GCLM, KLHL42, SH3BP2, WDR13, IGFBP3, NRP1, PKP2, FGD4, LCAT, TRIM73, ACVR1B, SLC22A3, CABYR, SPP1, CENPE, PHF12, ZSCAN16, USF3, DENND4A, ANKRD37, KLHL13, HNRNPDL, EGR1, PFKFB4, RORA, MYLK, STARD13, NEDD4L, PRLR, DDR2, NFATC2, NDRG1
